Paper: PMC10907604
Source: Rummagene, which extracts columns of genes from supplementary tables. Genes are given as human symbols even where the study used another organism, and not in the table's order.

Column: 44318_2024_40_MOESM1_ESM.docx-0-Human_Genes
Genes (14): BAG6, COLGALT1, COLGALT2, CXCL1, CXCL10, GAPDH, IL6, KLK2, KLK3, NCR3LG1, NKX3-1, P3H3, P3H4, TMPRSS2
